Paper: PMC8141861
Source: Rummagene, which extracts columns of genes from supplementary tables. Genes are given as human symbols even where the study used another organism, and not in the table's order.

Column: Table_1.DOCX-0-ABAT
Caption: collected with EDTA anticoagulant. Next-generation sequencing of a panel containing 511 epilepsy-related genes (see **Supplementary Table 1**)  Click here for additional data file
Genes (71): CALHM1, CCL3, ACTA2, ASIC1, AMACR, ALDH7A1, ATP1A2, ACTB, CDYL, ARHGEF15, ACO2, ATP6V0A2, ADK, BRAT1, COQ8A, AP4E1, CACNA1H, CHRFAM7A, AMT, ABCC2, ASS1, ALDH5A1, CACNA1E, ALG13, ARSA, CASR, BRD2, CCDC88C, AGTR2, CACNA1G, ADSL, ANKRD11, CACNG2, ASAH1, AFG3L2, CACNA2D2, BTD, ATP7A, CBS, AKT3, CPAP, CASP9, ADAR, ATN1, ATP1A3, ACY1, ACP1, ARG1, CASK, CCL4, ACSF3, ASPA, ATP6AP2, ARX, CDK5, ACOX1, ALDH4A1, ASPM, ABCC8, CCM2, ATIC, BCKDK, ACADM, ANK3, CDKL5, ARHGEF9, CACNA1A, ATP2A2, AUH, BDNF, CHD2

Column: Table_1.DOCX-0-CHRNA2
Caption: collected with EDTA anticoagulant. Next-generation sequencing of a panel containing 511 epilepsy-related genes (see **Supplementary Table 1**)  Click here for additional data file
Genes (72): DDC, GABRA3, CLCN2, FARS2, COG8, FADD, CTDP1, EMX2, GABBR2, ELP4, CLN5, EPM2AIP1, CNR1, DGKD, DNM1, CNP, DPM1, COL4A1, FOS, DYRK1A, CHRNA4, DIAPH1, DCX, DPYS, DLX5, EFHC1, FOLR1, CSTB, CLIC2, CPS1, CLN6, EPM2A, DLX2, ELOVL4, CLN3, CUL4B, COG6, DEAF1, CPT2, CLCN4, CNTN2, EIF2AK3, FKTN, CPA6, EN2, EHMT1, CTSD, FUCA1, EGF, EEF1A2, CHRNB2, CNTF, CHRNA5, FLNA, CLN8, CLEC18A, GABRA2, CYP4F11, DIAPH3, GABBR1, FOXG1, CHRNA7, DEPDC5, CLCNKB, GABRA1, COQ2, EFHC2, COQ9, DHFR, D2HGDH, CNTNAP2, DYNC1H1

Column: Table_1.DOCX-0-GABRA4
Caption: collected with EDTA anticoagulant. Next-generation sequencing of a panel containing 511 epilepsy-related genes (see **Supplementary Table 1**)  Click here for additional data file
Genes (72): GRIN2C, GCM2, GABRB2, GAMT, GRIN3B, IDH2, HEXB, GABRB1, GLRB, GLUD1, GJA1, HNRNPU, GCSH, GRIA4, HPD, GABRA5, GCDH, GRIK2, GABRR1, ADGRV1, GRIK5, GLDC, GABRR3, GOSR2, GCH1, GRIA1, ADGRG1, HCN4, GPHN, GABRG2, GRIK4, GRIK1, GJD2, GM2A, HLCS, GLB1, GATM, GRIN3A, HSD17B10, GABRB3, GLRA1, IDS, GRIK3, HCCS, GRIN2A, GABRQ, GABRP, HDAC4, HAX1, GBA1, GRIA3, GABRG1, GRM1, HCN2, HEXA, HTR1A, HOXA1, HCN1, GABRA6, POMGNT2, GRIA2, GABRR2, GABRG3, HCFC1, GRIN2B, HEPACAM, GRIN1, GRIN2D, GABRE, GAD1, GRN, GABRD

Column: Table_1.DOCX-0-IER3IP1
Caption: collected with EDTA anticoagulant. Next-generation sequencing of a panel containing 511 epilepsy-related genes (see **Supplementary Table 1**)  Click here for additional data file
Genes (72): IMPA2, KCNA6, L1CAM, KRIT1, LIAS, KLK1, KCNK3, KCNQ3, LAMA2, MANBA, KCNH2, KCNQ5, KCNMA1, LAMB1, KCNV1, JUN, KCNG4, KCNT1, KCNE5, KCNS3, KIF1A, LGI2, KCNH3, KCNJ2, KCNAB3, KCNG1, KCNAB2, KCNJ1, KCNAB1, KCNV2, KCNMB2, LBR, KCNJ3, KCNQ4, MAOB, KCNE2, KCNJ11, LMBRD1, KCNK9, KCND2, KCNJ10, KCNF1, KCNA2, KCNQ2, KCNQ1, KCND1, KCNK7, KCNB1, KCNS2, KCNA1, LIFR, IQSEC2, KARS1, KCNJ5, LGI4, KCNMB3, KCNC2, INA, KCTD7, KCNJ6, KCNH8, IL6ST, LGI1, KCNMB4, KDM5C, KCNK1, JRK, LMNB2, KCNJ9, KCNC1, KCNN2, KCNC4

Column: Table_1.DOCX-0-MAP2
Caption: collected with EDTA anticoagulant. Next-generation sequencing of a panel containing 511 epilepsy-related genes (see **Supplementary Table 1**)  Click here for additional data file
Genes (72): NAGA, NHLRC1, PDCD10, OPHN1, PEX3, PAH, NPRL2, MFSD8, NDP, PEX5, MEF2C, NSF, PIGL, PFKM, MTMR9, PEX16, NTRK1, MMADHC, PHGDH, NDE1, NPRL3, MTR, PEX2, ME2, PEX13, NIPA2, PDYN, PIK3R2, MSN, OPRM1, NTRK2, PIGO, MECP2, MIB1, PEX12, PALLD, PRKN, NALCN, OPA1, MOG, PIK3CA, NSDHL, NPY, MBD5, PAFAH1B1, PHOX2A, NRXN1, NDUFV1, PC, MED17, MBTPS2, PEX6, PHF6, MTOR, OTX2, NF1, PCDH19, PFKL, PIGN, NGLY1, PEX26, MTHFR, PIGA, PDHA1, PEX14, MOCS2, PIGV, PEX1, PEX19, MOCS1, PDHX, PEX10

Column: Table_1.DOCX-0-PIR
Caption: collected with EDTA anticoagulant. Next-generation sequencing of a panel containing 511 epilepsy-related genes (see **Supplementary Table 1**)  Click here for additional data file
Genes (72): SLC1A3, RELN, SLC1A2, SLC12A5, PSEN1, PPT1, RBPJ, PRNP, SCN9A, SEPSECS, SLC2A1, SLC25A12, SCARB2, SCN7A, SLC1A1, SCN1A, PNPO, ROGDI, SERPINI1, SEZ6, PRICKLE2, PTS, SCN1B, PNKP, PRIMA1, SLC13A5, RMND1, SLC35A2, RNF213, SCN3A, SETD2, PKHD1, RHOA, SLC12A1, SCN5A, SLC20A2, RHAG, RNASEH2A, POMT1, PRF1, RFT1, SLC12A6, SCN4A, SHANK3, POLG, PSAP, PSAT1, SCN2B, QDPR, PRODH, SCN2A, SDHA, POMT2, PLCB1, PTEN, PPP1R3C, PTH, RAB39B, RANBP2, PRRT2, SLC25A13, SCN8A, POLG2, SLC17A5, SCN3B, RPS6KA3, SLC25A22, PRICKLE1, SLC16A1, PNKD, RBFOX1, SLC19A3

Column: Table_1.DOCX-0-SLC35A3
Caption: collected with EDTA anticoagulant. Next-generation sequencing of a panel containing 511 epilepsy-related genes (see **Supplementary Table 1**)  Click here for additional data file
Genes (71): WDR62, TSPO, SUOX, TREX1, SLC9A3, SRPX2, SLC6A8, SYP, TRPM6, AFG2A, WDR45, SYNGAP1, SYN1, SLC9A6, TBC1D24, U2AF1, SLC6A19, TRMT44, SLC46A1, TCF4, SPAST, SMARCA2, SRGAP2, VLDLR, TUBGCP6, TSEN34, SLC35C1, SMARCA4, UBE2A, TSEN2, SPTAN1, SOBP, TSC1, TMEM67, STRADA, TEAD1, SLC4A3, TLR3, SPR, TNF, VAMP2, ST3GAL5, TSC2, TUBA8, ST3GAL3, ZBTB18, SYT11, SNIP1, VPS13A, SLC52A2, UBE3A, STXBP1, SNX27, SLC9A9, SLC6A13, UBC, TSEN54, TUBA1A, TK2, TPP1, SLC6A11, ZEB2, SMC1A, SV2A, WARS1, TBCE, TUBB2A, TBX1, SZT2, TUBB2B, TICAM1
